Source: Rummagene, which extracts columns of genes from supplementary tables. Genes are given as human symbols even where the study used another organism, and not in the table's order.

Genes (19): RPS18 RPS16 RPS15 PSMD1 RPS23 RPS27 FAU RPS21 RPS17 RPS19 RPS13 RPS24 RPS26 RPS25 RPS20 RPS5 HTR1E RPS28 RPS29
Column: main.nxml--Variables
Caption: associated to qualitative design with 31 factors for the failure’s mode detection, described in **Table 3**  Factors evaluated with the Cronbach’s alpha and correlationS1S2S3S4S5S6S7S8S9S10S11S12S13S14S15S16S17S18S19S20S21S22S23S24S25S26S27S28S29S30S31

Paper: PMC9404278
